Paper: PMC5680615
Source: Rummagene, which extracts columns of genes from supplementary tables. Genes are given as human symbols even where the study used another organism, and not in the table's order.

Column: EVA-10-1076.nxml--Gene_name
Caption: We identified 17,495 SNPs within the primary target loci, located in exons (3,53**6**)  lositan‐detected FST outliers from SNP analyses based on a priori grouping by geographic location (Manitoba, Ontario, and Atlantic) or by WNS exposure history (pre‐WNS, post‐WNS). Only the SNPs that are most likely to have a functional impact by altering amino acids or affecting splice sequences are listed (see Methods and Table S6 for details)CCL3CCR4CD40Drb1e2‐like‐eDrb1e2‐like‐fDrb1e2‐like‐lDrb1e2‐like‐nDrb1e2‐like‐rHRGIFNGR1IL12RB1IL1R1IL23AIRF6MPONLRP10NOS2RAG1SPON2DDX58DLA‐DRA1Drb1e2‐like‐iDrb1e2‐like‐kDrb1e2‐like‐pHLA‐DPB1IFNAR1IL12RB2IL5ITGAMNOD2TBX21TLR1TLR2TLR6TLR9
Genes (25): SPON2, NOS2, NLRP10, RIGI, TBX21, CCR4, RAG1, IRF6, HRG, IFNGR1, CCL3, IL12RB1, TLR2, IL23A, MPO, ITGAM, IL12RB2, TLR1, IFNAR1, IL1R1, TLR6, CD40, IL5, TLR9, NOD2
